Paper: PMC10163842
Gene lists read by software from the paper's tables and supplementary files (Rummagene). Names were converted to human gene symbols, whatever the organism studied; row order is not kept.

Column: JEM_20221518_TableS2.xlsx-Sheet1-Table_S2_CD8_T_cell_differentially_expressed_genes
Caption: with T cell activation, proliferation, and tissue residency (Fig. 6 A, Table S1, and **Table S2**)  lists CD8+ T cell differentially expressed genes  Click here for additional data file
Genes (27): RIPK2, LST1, NOG, IL10, CLSPN, BCL3, TMEM176B, PRR11, TTK, PNMA1, TUBA4A, DTL, TPX2, PCLAF, CH25H, SGK1, FAM111B, GMNN, KIF11, CKS2, CDKN3, E2F2, CTLA4, KPNA2, ZFP36L1, CCL20, IRF4

Column: JEM_20221518_TableS7.xlsx-Sheet1-Table_S7_Antibodies_used_for_flow_cytometry_in_this_study
Caption: cells were stained in 96-well U-bottom plates protected from light using fluorochrome-conjugated antibodies (see **Table S7**)  lists antibodies used for flow cytometry in this study  Click here for additional data file
Genes (26): FCGR1A, CD38, SIGLEC1, SDC1, CD86, PTPRC, CD34, CD33, IL3RA, CD14, NCR1, IL7R, CD4, NCAM1, ITGAE, CD8A, CXCR6, CXCR5, CD274, CCR7, CEACAM8, B3GAT1, CD19, ITGA1, CD69, CD163

Column: JEM_20221518_TableS1.xlsx-Sheet1-Table_S1_CD4_T_cell_differentially_expressed_genes
Caption: which were associated with T cell activation, proliferation, and tissue residency (Fig. 6 A, **Table S1**)  lists CD4+ T cell differentially expressed genes  Click here for additional data file
Genes (12): PDCD1, CH25H, NKD1, ZFP36L1, ARID5B, CD69, BATF, CLDN5, CCL20, UGCG, SH2D1B, PRDM1
